Paper: PMC4752297
Source: Rummagene, which extracts columns of genes from supplementary tables. Genes are given as human symbols even where the study used another organism, and not in the table's order.

Column: pone.0148431.s003.xlsx-Protein-Name
Caption: Gene names and their functional categories which have been newly added to the AlzPathway 3.(XLSX)  Click here for additional data file
Genes (44): GAL3ST1 PLEKHA8 GLB1 GALC HEXB PTPN6 PSAP MAPK3 ST6GAL2 HEXA ST3GAL5 SMS MAPK1 CAMKK2 PTPN11 SPHK2 SIGLEC11 KDSR SMPD1 ST3GAL3 MAP3K1 UGT8 GBA1 CERS1 SMPD3 B4GALNT1 ST3GAL4 SGPP1 ASAH2 MAPK9 ST7 GALT UGCG CERK ARSA DEGS1 SGPL1 GM2A GALNT2 B4GALT7 SGMS2 CERT1 ST6GAL1 PRKAA2
